Paper: PMC10696462
Gene lists read by software from the paper's tables and supplementary files (Rummagene). Names were converted to human gene symbols, whatever the organism studied; row order is not kept.

Column: mmc2.xlsx-Supplementary_Table_1-Unnamed_8
Caption: the total expression of the corresponding gene. 44 events were identified and summarized in **Table S1**  Table S1. Metrics of 44 onco-exaptation events identified in 44 bladder cancer cell lines in 137 RNA-seq datasets, related to Figure 2A
Genes (38): SALL4, E2F3, ATF1, XCL1, SYT1, MRAS, VAV2, CTNNB1, SKIL, CYP24A1, ZBTB7A, RSF1, PRKCE, IGF1R, PRDM10, NCOA4, CKS1B, PIK3CA, RINT1, USP4, MAGEA11, WNT5A, TRIO, RRAS2, UBE3C, TYRP1, XIAP, CBFB, MUC4, AXL, GNAQ, RAP1A, STIL, GALNT10, PDZK1IP1, MALT1, BANP, MET
